Source: Rummagene, which extracts columns of genes from supplementary tables. Genes are given as human symbols even where the study used another organism, and not in the table's order.

Genes (8): EGR2, EGR3, NFKB1, NR2F1, PAX4, RELA, SP1, XBP1
Column: gkr731.nxml--TF_binding_site
Caption: in the promoters of miRNAs overexpressed in serous ovarian carcinoma [Q-value < 0.05, (29); **Table 1**]  TF binding sites enriched in promoters of miRNAs overexpressed in serous ovarian carcinomaWith sitep53/p63/p73EGR2SP1NFKB1RELANR2F1EGR3PAX4XBP1

Paper: PMC3258134
